Source: Rummagene, which extracts columns of genes from supplementary tables. Genes are given as human symbols even where the study used another organism, and not in the table's order.

Genes (9): C4A, C6, C3, C5, TBL1XR1, C7, C2, C12orf57, PLAC8
Column: DT-053-D4DT01469C-s001.pdf-4-Unnamed_0

Paper: PMC11264232
